Paper: PMC4368105
Source: Rummagene, which extracts columns of genes from supplementary tables. Genes are given as human symbols even where the study used another organism, and not in the table's order.

Column: pone.0120119.pdf-1-Enzyme
Genes (5): ACLY, FASTKD4, GK, RBFOX2, SLC27A1
